Source: Rummagene, which extracts columns of genes from supplementary tables. Genes are given as human symbols even where the study used another organism, and not in the table's order.

Genes (219): LRRN4, ADARB1, ZSWIM3, STARD5, TINCR, ARMCX5, CREB3L3, BCAS4, EPOP, C17orf75, NOG, CLTC, USP35, CALM3, DRP2, ZNF233, NUDT11, JHY, TIGAR, BSCL2, RDH11, IRF2BPL, AMDHD1, INPP5J, CARMIL3, TTI1, NDN, PCNT, ZNF106, SMARCA4, ENTREP2, FKBP11, KREMEN1, EVPL, CDKL5, ESRP2, NSDHL, SLC43A2, SSTR1, ARHGAP36, VPS53, COPS2, NAALAD2, SEMA6B, DYM, UBFD1, ZNF569, GCH1, SH3KBP1, RAB37, RPP25, MBD1, CCR10, MIEF2, DHRS2, AFF2, ACBD4, TMEM184B, SRSF6, NTHL1, ARF3, TRIP11, VPS39, RASGRF1, RIOX1, ARIH1, TNFRSF13C, SLC8A3, PRPF40B, ADORA2A, NPIPB12, RHOF, WDR7, MRM1, CMTM1, ZNF69, ADCY9, UBE2L3, AP1M1, KDM2B, RILP, ZNF554, TEF, GMPR2, TEX29, CSNK1G1, GCAT, PCSK1N, APPBP2, BAHD1, KLHL10, ALKBH6, ZNF28, MED21, DNAJC24, PSPN, SLC6A15, INTS6, GNRH2, MYO5A, EPS8L1, KCNH3, ASPDH, TSPAN7, RAB40B, ATP8A2, HOMER3, CDS2, CRTAM, CDH13, KCTD17, ENTPD6, MDGA2, NETO2, TMEM191C, LTBP4, TLK2, SIM2, ZNF208, TBC1D16, CAMSAP3, SACK1G, RAD51D, ZNF285, TMEM62, SLC8A2, VAPA, RELCH, ZNF263, NFE2L1, CRB3, PORCN, VSTM2B, NARS2, CDYL2, KIRREL2, RBFOX1, CCNP, PARN, DMWD, MRPL10, MAFG, NDRG4, MLLT1, EEF2K, NDFIP2, ATP2A2, CKMT1A, WSB2, RNF112, REXO1, DMXL2, PDXK, KIRREL3, PRMT7, TRHDE, PKMYT1, ARHGEF9, INSM1, TTC3, TBCD, CTSA, ST8SIA3, RND1, RHOXF1, GPRASP1, RTBDN, SEL1L, SLC39A6, TUBGCP4, PANK2, FAM110A, CDC25B, JOSD1, ARK2C, ALOX15, FHOD3, BORCS8, TRAF3, PTGES3, SPRYD4, PKP2, RDH12, TIPE1, RSPO4, DENR, BMP2, TMED3, DLGAP4, TMEM121B, CDK16, LONP1, CHIC1, DOC2A, PYDC1, DCAF12L2, ARPP19, LINGO1, ELAVL1, ARMC6, HRH3, BECN1, ACOT9, CITED1, SOX1, PBX4, FMNL1, MPP2, SPATA2, EARS2, TBC1D24, RTN4R, TBC1D22A, VPS33A, CCDC92, CALR, RNF215, EPS15L1, WDR13
Column: elife-70779-fig8-data2.xlsx-Raw_enrichment_results-Unnamed_967
Caption: of the adjusted p-value of each term. See also Figure 8—source data 1 and **Figure 8—source data 2**  Enrichment results of the genes in the consensus module (colored ‘turquoise’)

Genes (216): NPTXR, SLC32A1, PRPF40B, ABCB9, YPEL1, ZNF229, GPRASP2, PDHA1, WNT10B, NAPB, ACTN1, ARK2C, ST8SIA3, PABPC1L2B, ZNF843, FBXO34, PTPRS, SAFB, ARMCX1, SPC24, PNPO, PCSK1N, NAPG, MINAR1, LSM12, POLR3E, PIF1, TGM1, ANKRD24, DNAAF2, ZNF335, TRIM69, TMEM185A, CIPC, AMER1, MAZ, BBS4, FKBP11, SUGP2, GOT2, EBP, SEC14L4, ADPRHL1, TP53AIP1, LYSMD2, SLC25A42, ATXN7L3B, SSTR3, MAST1, SMIM45, FAAP24, FAIM2, TNFRSF11A, PTRH2, ADAMTS10, RCN1, ZNF91, PLA2G15, PTGES3L, SLC35A2, RNF6, GALK2, EIF2S3, ZNF845, ST8SIA5, ALKBH6, PDXDC1, DCTN5, NCAN, PYGB, BCL7A, CENPN, B9D1, SNAPC2, STK26, CORO7, GEMIN4, ANAPC7, BMP2, TRMT6, DESI1, PRIM1, PCBP3, SNRPN, HLCS, HSPA8, KIF21A, GSPT2, ATP6V0C, RAD23A, GALR3, MYPOP, DENR, NARS2, PEX26, QTGAL, KCNJ4, ZNF570, NNAT, TMED3, JHY, ZNF529, PSPN, ELK3, LIPG, AP5S1, LGMN, IL17RA, UBE2L3, MLLT1, TMX4, TANC2, KCTD2, SLC35E1, MOCOS, TAFA5, KLF16, TMEM74B, EPS15L1, TSPAN19, UBOX5, TVP23B, ACOT4, ARF3, DCAF11, XIAP, GLS2, GNG3, NSMCE3, AMN, UPB1, HEXIM1, GPRASP3, PLD3, SCARF2, MEX3B, PPP1R12C, DYRK1A, CMTM4, ADNP, AP2B1, RPA1, UBE2Z, RHOF, PNMA3, ZNF180, SEC23A, SKA1, LRRC57, FERRY3, TP53BP1, CLDN6, UBFD1, USP11, RILP, SCAMP5, CCNDBP1, DGKE, L3MBTL1, NECAB2, DUSP14, RASL10A, ACLY, DACT3, ZNF556, PRR14L, TAOK3, SGSH, USP22, ADAM21, MYZAP, TIGD7, OCRL, TLCD3B, KPTN, TIPE1, KCNG1, TUBB4A, NEDD4L, RNF112, PKD1, MAP3K14, ITFG1, EIF1AX, CASK, IDH3A, PSMD11, SOX1, BMAL2, CNTNAP1, NUMBL, METTL22, TENM4, PGK1, GLTPD2, SLITRK1, TMEM272, SYT3, TBCD, GATD3, ZNF66, SPATA7, SMPD3, ZNF878, CHORDC1, GALR2, CRB3, SLC25A41, CABLES2, METTL2A, PIP4K2B, RAC3, PRNP, CARMIL3, CCDC32, ARPP19
Column: elife-70779-fig8-data2.xlsx-Raw_enrichment_results-Unnamed_968
Caption: of the adjusted p-value of each term. See also Figure 8—source data 1 and **Figure 8—source data 2**  Enrichment results of the genes in the consensus module (colored ‘turquoise’)

Genes (221): WNT10B, CDH22, SLC39A9, SLC25A23, RABGGTA, RAB26, SLC35E1, SLC47A1, MYZAP, HSD11B1L, DCAF12L2, SLC7A6, ABCB9, CYB561, TCP11L1, FASN, TNFSF9, ZNF385C, CHP2, FBXO22, RNF112, PHKB, TTI1, BCL7A, TTC9C, CLMP, ZG16B, DCTN5, CBX6, PTGES3, CRB3, ARF3, JOSD1, CDH8, PNMA1, SYNDIG1, GNAL, MAGED1, KLHDC2, PHOSPHO1, RNF152, GALNT16, SLC26A11, TUBB4A, TCEAL1, ZNF540, MTFMT, SACK1G, TMEM266, ZNF711, FARSA, YPEL1, B3GNT4, ATP7B, DNAJA4, AIRE, PRRT2, DOK6, SLC16A8, F7, MAP1A, FASTKD5, IPO4, HSPA8, HEXIM2, SORD, QTGAL, ZNF559-ZNF177, DCUN1D2, DEPDC5, MAPK1, GPN3, RRAD, MOV10L1, LRRN4, ZNF180, PRDM10, PITPNM2, ADCYAP1, BORCS8, CD99L2, TUBA8, GPR179, EGLN2, HAUS2, SDR9C7, ZNF675, CHGA, RRN3, TMOD2, TP53RK, ZNF529, SLC9A7, ZC4H2, PDK3, HCN4, SHD, SUDS3, JPT1, CHRNA7, PEX26, KCNC2, DHPS, SLC35F4, MAPK3, PANK2, SLITRK5, VSTM5, SLC2A13, RAB3D, AKAP1, RUNDC1, DTWD1, ZSCAN29, GRK3, ZNF41, PABIR2, HS3ST2, ATP9A, TLE6, MINK1, MYADM, C20orf202, RPA1, SLC12A5, APPBP2, CDK17, PI4KA, TMX3, PTGES3L, TENM4, MCTS2, NACC1, PABPC1L2A, MINAR1, NEFH, SYT5, SCARB1, RPUSD2, CPNE6, HAPLN4, NEUROD2, ARMC6, ABAT, ZFP90, CHGB, SEPTIN3, HDHD2, DDN, HDAC5, NOVA2, RACGAP1, NECAB2, ELFN2, FTCD, TMX4, NAPA, PVR, ELAVL1, GPRASP3, CDK5R1, UTP14A, TMEM38A, EFL1, BEX5, INPP5J, CALM1, CDK8, PSPN, GLOD4, SLC5A2, SAFB, TBC1D25, TINCR, SNPH, MED6, OTUD5, RNF157, DNAJA3, B3GALT5, CELF4, RAD51AP1, KITLG, SLC38A8, ST8SIA5, KLHL42, ZNF382, ZNF726, MOCS3, OR2C1, DYRK1A, SH3KBP1, HIPK4, MEI1, KLK5, RTN4RL1, NEDD4L, CRHR1, ARNT2, SLC35A2, BICDL2, KCNJ12, ANKRD42, GID8, PNMA6A, DCC, EIF5, PTPRT, MYO5B, ALDH1A2, FKRP, TRAPPC6B, FAIM2, WDR88, CSNK1G2, CNKSR2, TOX2, SNURF, ANKEF1, CCL3, TMEM63C
Column: elife-70779-fig8-data2.xlsx-Raw_enrichment_results-Unnamed_969
Caption: of the adjusted p-value of each term. See also Figure 8—source data 1 and **Figure 8—source data 2**  Enrichment results of the genes in the consensus module (colored ‘turquoise’)

Genes (218): PNMA8A, RNF152, CLUL1, ZNF48, RNF112, CDH3, BTBD2, MCOLN1, TM6SF2, LRRK2, SOCS7, TNFRSF11A, VAT1, ARNT2, SLC27A2, OSBPL8, VCPKMT, NDUFA9, SLC25A23, ACTR5, IER2, DRG1, PPIP5K1, BAIAP2L2, BMP2, LIPG, CFAP410, MAPT, SNAP29, TAC3, MPPE1, FKBP1A, NIPSNAP1, FBXW9, XKR7, GNAZ, GDAP1L1, DCAF11, GGA3, APLP2, DDN, CPEB1, ZNF569, DDRGK1, GMPR2, RUNDC1, NXPH3, RAD51, BRI3BP, MAP3K9, ACE, FBXO33, CAMSAP3, RAD23A, RTL8C, ACR, LONP1, RHEBL1, TMEM62, KCND1, CDIP1, DZIP1, PRMT7, MTRFR, PGK1, MED26, PRKCG, TUBGCP4, CEMIP, NGB, TCEAL1, SLC8A3, HSDL1, CASKIN1, DLG2, PIN1, RUSF1, TMEM223, TOMM40, DUOX2, FLYWCH1, APMAP, CBX7, DCC, CES3, SNAP25, PRIM1, SEZ6L, LTBP4, CAMTA2, FAM216A, SAFB, KLHL34, PIM2, HROB, EIF1AX, DPH1, WNT10B, NOP9, SRRM4, NPTXR, PCP4, FAM156A, ZNF410, KCNG1, YWHAH, SLC47A1, CCNDBP1, ADPRHL1, KCNB1, TRMT6, RAB9B, ARK2N, KLK10, NPTN, PRKCB, SYN1, SREBF2, PEAK1, PITPNM2, BMERB1, PCNT, KCNQ2, RTN4RL1, CYP2A6, PNMA6F, MRPL42, TMEM186, FSD1, NCAN, PRPSAP1, KCNH4, DIAPH2, CRB3, TUBA8, GGNBP2, BEAN1, ZC3H12B, TMEM266, VSTM2B, TSPOAP1, CD226, WDR7, UBR7, MAPK1, XK, SLC25A14, LEO1, MRM3, CSNK1D, LRP3, ZNF317, PLCB1, ZNF213, ZNF681, AKAP10, ANKRD42, ARMH4, DOK6, B3GNT4, TMEM191B, ALDH1A2, SMARCA1, HDHD2, RLIM, FMNL1, ZFP64, ZSWIM9, NPAS1, LONP2, SLC38A8, ALG11, GAS6, GABRB3, ZNF174, SLC25A42, RORA, PGAP3, PNMA6A, ZNF830, CHP2, BAG5, USP31, RNF24, HSD11B1L, CLMP, RACGAP1, ASIC1, PACSIN2, WASF3, TLE5, CDIPT, PLPPR2, PLEKHD1, METTL2A, PGBD4, SLC35A2, SPOP, ZNF382, PTHLH, L3MBTL1, CRABP1, PPP6R1, PRDM15, TP53RK, SULF2, ENDOV, PDCD7, SIN3B, APAF1, LPIN2, TTC7B, NOS2, GRAMD1B, PANX1, CSTF3, VPS33A, PDXP
Column: elife-70779-fig8-data2.xlsx-Raw_enrichment_results-Unnamed_970
Caption: of the adjusted p-value of each term. See also Figure 8—source data 1 and **Figure 8—source data 2**  Enrichment results of the genes in the consensus module (colored ‘turquoise’)

Genes (221): IPO4, RPS6KA5, ATP9A, NEXMIF, TP53TG3D, ARHGAP36, UNC79, PTCHD1, AKAIN1, SMIM10L2B, CACNG8, N4BP1, CHRNA5, ANKEF1, LRFN5, CNTN1, INSYN1, PTGIS, AACS, ZNF597, UTP14C, TM9SF4, LIG3, HSD11B1L, GRIPAP1, KIAA1549L, CYP24A1, TUBB4A, MLST8, ADAM21, PPM1E, ZNF569, ZNF426, TTLL1, RPS6KA3, SHF, OCRL, CBX6, HS6ST3, ELK1, PPP1R37, KCND1, TM6SF2, AFG3L2, RGS6, TMX4, MYO5B, AKAP10, TP53BP1, PRR36, ST8SIA5, CEMIP, WDR74, KCNA1, LINGO1, DGCR2, ZCCHC18, CRB3, ATP2B3, ISM1, SUMO3, GRIN2D, SGSM2, FOXK2, TUBA1B, AP3D1, SMARCD1, SMPD3, ADRA1D, VAT1, MTRFR, ZNF570, ANKRD54, SULF2, RABGGTA, CNKSR2, SERINC3, ST8SIA3, NAB2, ELAVL3, EARS2, BBC3, SDR9C7, TNPO2, ABCC1, FAM117A, PCDH19, PDYN, TLNRD1, TIMM22, VSIG10L, IL17RA, TOX2, NLK, DLGAP1, SLC9A5, ABHD8, TANGO6, KCNB1, DDN, RHEBL1, DAAM1, DHRS11, PPTC7, SCN3B, USP22, ADAMTS8, PRKCB, UBE2O, SLC37A1, PLCB4, FAM161B, RTTN, CILP, MPND, CIT, TSHZ2, NYNRIN, CCDC91, MBD2, ASIC1, TLN2, CALM3, KREMEN2, PLCXD1, CDKL1, PIP4K2B, PISD, CHAMP1, ANKS1B, TNFRSF11A, AP3B2, RORA, CILP2, ARL17A, SLC47A1, MLLT1, ACE, CTIF, DNAAF9, DRICH1, MAP3K14, ATP6V0A1, ZNF726, PEAK1, PMM2, CLEC4G, NALF2, SYTL2, RFPL2, SLC12A6, GPI, GABPB1, TMED8, BRSK1, ZNF263, MBTPS1, PRDM15, TMUB2, SACK1D, TNFRSF13C, EGLN2, GRB2, SIPA1L3, DCUN1D2, PSMD3, DLG2, GCHFR, SYNGR1, TRIM69, GABRA5, ZNF711, CCDC177, ADAD2, SYT1, USP12, NETO1, SBNO1, FGD1, SEZ6L2, TMEM184B, GNA11, MGRN1, ZSCAN29, DPH1, GPR83, CYP2A7, VPS33A, CABP7, BORCS8, TDRD9, ASPHD2, PIM2, NUP88, GRAMD1B, CFAP119, TMEM191B, EEF1A2, C19orf12, BCR, KCNH6, CLPTM1, ENTPD6, ANGPTL6, SLC7A4, NBR1, MAPK6, SPOP, CACNG3, LONP1, RAB9B, DYNLT3, SIN3B, CDH7, IER2, CACNA1A, ARHGDIA, NTN4, SIRPA, CMTM4, DENR
Column: elife-70779-fig8-data2.xlsx-Raw_enrichment_results-Unnamed_971
Caption: of the adjusted p-value of each term. See also Figure 8—source data 1 and **Figure 8—source data 2**  Enrichment results of the genes in the consensus module (colored ‘turquoise’)

Genes (216): ZNF615, SLC16A8, IDH3A, CCNE1, FANCM, TGM1, ZSWIM4, TFE3, ASB2, SLC23A2, PNCK, OXGR1, VSTM2B, DENR, B9D2, CCDC62, OTUD5, ACTR6, NETO1, RAD51D, MGAT3, BLOC1S3, BICDL1, TMTC1, CCDC47, FTSJ1, SLX9, TMC2, KCNA5, TFF3, ADORA2A, USP7, LAMP5, MLLT1, CUX2, TASP1, SLC8A3, LASP1, ZNF562, LETMD1, RASL11A, TSHZ2, SIAE, EVPL, PYGB, KAT7, NBR1, CKAP2, MEX3B, RAB40B, DACT3, GAS6, ZNF630, CBLN4, ARL4D, RTBDN, PKIG, ZNF441, SMARCD1, PLCB4, TMEM179, SBNO1, CYGB, PDK3, IL11, NCAN, OCEL1, B4GALT5, NSF, FAM117A, CEP76, DYM, TMEM132C, GEMIN7, TBC1D8B, OPCML, STK26, PPIP5K1, GNB1L, MAGED2, STMN3, MAP1A, BCL2L10, KCNH6, YJEFN3, U2AF1, GLYR1, ATL1, CHRM1, ABR, AFG2B, NXPH4, ME3, RAB27B, KCNJ4, MAFG, SYTL2, MEIS3, SCN3B, PBX4, KLHL34, TUBA1B, CATSPERG, HPS4, TRIM37, PGP, PIWIL4, NOP9, GPR68, MBD1, COQ6, HEATR3, DMXL2, HOMER2, RAB9B, TIGD7, CELF5, CHRNA3, TUBB4A, CRHR1, DUOX2, MBOAT7, KCTD13, TUBGCP4, STXBP6, DDX55, DGCR6, TGFBR3L, PDCD2L, NAB2, MNT, LPCAT4, APBA2, EPB41L3, VMA12, DLG3, CBX7, ICAM5, CSTF2, DEPDC5, JSRP1, PRPH, DOK5, HACD3, CNKSR2, FBXL19, USP10, MED6, RPAIN, PKMYT1, CDH7, ATRX, ZCCHC18, HDIP1, MCOLN1, PTGIS, STOML1, MSL1, DCTN5, SYN3, GTPBP3, TTLL12, USP22, PRR36, HSDL1, JKAMP, RHOV, DPF1, ATXN7L3, CCDC157, KIF3B, YPEL1, SMIM10L2A, NOS2, PEX26, SLC25A41, PORCN, DCAF4, MRM1, ATRN, COASY, TOP1, TPM1, GPC3, CYTH2, HDHD2, NPIPA7, CA7, GDAP1L1, PTGR3, SAMD15, CACNA1A, PCDH19, SGSM2, CDH3, HS3ST4, HAS3, CACNG3, UBXN6, PARP2, SYTL5, PPHLN1, AMDHD1, RHEBL1, LRRC36, IFT38, ZNF653, DRICH1, FBXO3, KCNB1, SEPTIN3, TMX3, LIN7A, ASMT, TLNRD1, NEDD4L
Column: elife-70779-fig8-data2.xlsx-Raw_enrichment_results-Unnamed_972
Caption: of the adjusted p-value of each term. See also Figure 8—source data 1 and **Figure 8—source data 2**  Enrichment results of the genes in the consensus module (colored ‘turquoise’)

Genes (217): JOSD1, CTIF, SPINT2, PITPNM3, UNC13A, TANGO6, LETMD1, GRIN2A, MDGA2, ATP1A3, CDC25B, LIPG, ANO4, SPATA2, CHAMP1, RUNDC3A, PTGR3, RTN3, GSG1L, ZNF181, NYNRIN, VPS26B, FDX2, CAMSAP3, WDR45, ME3, XK, SARM1, TUBA8, ADAD2, ZFYVE1, TNFSF9, C19orf12, NIP7, GH1, ZKSCAN2, PMEPA1, HAPLN4, LAMP5, IFT38, GNB5, GJD2, SLX4, DCC, PDZD4, TUBA1B, NOP56, AHSA1, MARK4, RTL10, RRP1B, LYSMD2, GRM5, ADARB1, ABCA3, SNAPC2, BEX1, MXRA7, RAP2A, RRAD, WIPF2, PRICKLE1, HPRT1, NOTUM, SLC8A2, NAGPA, ZCCHC18, PPIP5K1, TRO, CAPRIN1, RFPL2, PTPRS, TRMT6, UBE2S, DOC2A, ARL4D, GALR1, ZNF878, PWWP3B, MAPK1, TOM1, DOK6, CLDN6, NDUFAF5, SEPTIN5, GLT1D1, KLHL33, SLC25A23, PIP4P1, RGS9, PTPRA, HSD11B2, TBCD, MLX, ABCB9, CA12, NETO2, HERC1, TGFBR3L, BRAP, FTSJ1, KIAA0513, WDR4, PTCHD1, KCND1, KCNK15, C20orf203, TTC9, PPP2R1A, RAP1GAP2, CD27, SPPL2C, CAPRIN2, SUGT1, MC4R, MNT, L3MBTL1, DUSP3, CYP24A1, DNAJC5, CACNA1I, RASGRF1, CCDC120, TSPAN7, PTGIS, AFG2B, VPS18, CTXN2, ZNF574, NRGN, STX1B, PALM3, BTBD1, PRPH, RRP7A, ZNF69, PSPN, RPRML, NLE1, STRN4, ZNF93, CHP2, PITPNB, PGK1, NSMCE3, MBTPS2, SYNGR1, ST8SIA3, SLC2A11, NLK, UPB1, NKPD1, RBBP9, TRMT2B, CEP170B, TTPAL, NOP9, NIN, CBLN4, SIX4, KAT7, GGN, NOVA1, ARSL, LMTK3, DDX55, LMAN1L, EFL1, PPFIA2, TOX3, RAB35, YPEL2, FLT3, PORCN, DUSP14, RNF215, NXPH4, MPPED1, CILP2, CACNB1, CKMT1B, TMEM200C, MAST1, CRK, PIN1, ATCAY, LINGO3, ITGA3, B4GALT5, KCNJ12, TP53BP1, RAB12, TSHZ3, LIN52, SLC9A6, LILRB5, ELK3, SIAE, SESN3, EBP, CCDC88C, SEH1L, ABHD8, ANKEF1, R3HDM2, SPATS2, DNAJA4, DDX24, CSRNP2, ZMYM3, MEX3B, FRMPD3, ZSWIM4, RNF157, BAIAP2L2, GINS1, MAP2K1
Column: elife-70779-fig8-data2.xlsx-Raw_enrichment_results-Unnamed_973
Caption: of the adjusted p-value of each term. See also Figure 8—source data 1 and **Figure 8—source data 2**  Enrichment results of the genes in the consensus module (colored ‘turquoise’)

Genes (217): MYO5A, NEDD4L, SULT4A1, SBK1, DYNLT3, DHPS, CCDC92, CACNG5, CKMT1B, SHFL, FXYD7, GATC, ZNF563, DENND5B, TBC1D3L, LENG9, RETREG3, PACSIN2, THUMPD1, KCNG2, NANP, KIAA0753, VMA12, ZNF628, HERC1, VPREB3, MTCL1, TLCD3B, SLX4, CKMT1A, GRK3, ZFTA, AVP, MAP1S, AHNAK2, DUSP3, KCNH3, KPNB1, GNG7, SLC25A17, CSNK1G1, TM6SF2, SLC6A15, PKNOX2, NOS2, ACOT9, NHSL2, CPLX3, HSD11B1L, HAS3, USP10, RADX, PUS7L, MINAR1, RPS6KA6, YWHAB, HECTD4, IPO5, CHAC1, ARL17A, SYNDIG1L, PTPRM, DNAL4, TTC5, CSRNP2, FLRT3, CTXN1, TIMM8A, PRPSAP1, GOLGA8H, SLC30A4, CNMD, ARVCF, ANKRD27, FGF13, ISM1, PRKACA, LRRC37A3, NYNRIN, ALG1, COCH, SAMD10, CCNE1, AURKA, PBX4, RTL8B, CD226, BICDL2, PDK2, PRR36, CDK17, JMJD6, TBC1D25, TERF2, B4GALT5, SPATS2, RIMS4, FAM171A2, CRB3, SEC14L4, PKNOX1, CREB3L3, MAGIX, FARSA, NRXN3, PDHX, SNAPC2, PIM2, GRIPAP1, KPTN, TRIM9, HS3ST4, MAGEH1, RNF152, LGMN, GALR1, RPGRIP1L, STXBP6, BLOC1S3, SCN4A, PRKCB, THYN1, DNMT3B, TRPC6, QTGAL, MAP3K9, CPEB1, SEC23B, CBLN4, ST8SIA3, PDE4A, L1CAM, R3HDM2, DUT, PRPS1, NRGN, SAMD14, STAC2, FKRP, MBD1, TRAP1, CTCF, ZNF845, SYT16, CRABP1, PITPNM2, CATSPERG, CLTC, SLC7A1, GRIK5, PAK5, GRM5, P2RX5, AP5S1, C16orf95, CBLN2, SLC43A2, CCNF, MAP1A, PCBP3, ZNF668, MCOLN1, AP2B1, RASD2, MPP2, PTCHD1, GDAP1L1, RAP1GAP2, KLHDC2, DYM, POU6F1, NLGN4X, ADORA2A, ZNF526, ZWILCH, BRI3BP, RAB22A, KREMEN1, SLC25A41, RIOX1, TMEM132D, ERCC2, PRPH, TSC22D3, SPHK2, EBP, INHBC, EFL1, MGAT3, SLC9A5, BMP2, DDA1, SYN3, VAMP1, ZCCHC18, RNMT, PIP4P1, CDIN1, TMEM184B, CDC6, DNASE1L1, TMOD2, BCAS4, KRABD4, HNRNPL, TEKT5, GNRH2, GNPTAB, ZNF219, RAC3, DGCR6, ZNF682, PDXK, ITFG1, TM6SF1, PPP4R4, NAALAD2
Column: elife-70779-fig8-data2.xlsx-Raw_enrichment_results-Unnamed_974
Caption: of the adjusted p-value of each term. See also Figure 8—source data 1 and **Figure 8—source data 2**  Enrichment results of the genes in the consensus module (colored ‘turquoise’)

Genes (219): LTBP2, MAPK3, DUS1L, APAF1, AMN1, CACNG4, STK24, AFF2, LIPG, TMEM117, MEIS2, TUNAR, AVP, POU6F1, ZSCAN2, ADNP2, UNC119, EXOC3L2, ZNF219, ARPP19, SBNO1, INPP5J, RNF152, SEL1L, GLA, ACOT4, KCNG2, TUBG1, RTTN, MCF2, TSC22D3, TTPAL, ZNF626, MYADM, GDI1, SCN8A, SLC35A2, UBOX5, DHPS, FTO, TGFBR3L, SPINDOC, CPEB1, CTXN2, TMEM97, HAP1, ADCY9, OPA3, NAPG, CACNG5, SIPA1L1, PRPF40B, ANKEF1, RTL5, TBKBP1, RTL8C, UPB1, CSTF1, NPTXR, NOB1, DCC, FBXL20, UPK1A, RAD23A, U2AF1, LOC122526780, KCNJ4, LSM12, SUPT16H, CHRNA3, CHGA, SEPTIN5, RIMBP2, AP3B2, CRB3, SLC9A7, SEZ6L, NEDD4L, SPATC1L, OTUD5, RILP, RBFOX1, SBK1, ARNT2, COPS2, TANGO2, RASL10A, STRN3, CDKN2D, NPAS1, VAPB, TRAP1, NLK, SPIN3, MTHFD1, PARP2, ACAD8, PLCB1, ELAVL1, TASP1, INSL3, PANK2, INHBE, ULK3, TRPM2, DCAF4, NETO1, MAPK6, ADNP, KIAA0513, DBP, STXBP6, CAMSAP3, CARMIL2, UBE2O, CACNG3, ATP9A, TBC1D8B, CSNK1G1, EIF3C, PHKB, CAMKK1, RAB12, TEDC2, FBXW9, ADCYAP1, PRSS8, FJX1, MFSD11, CILP2, SAMD14, GGNBP2, FBXO31, CHP1, PIGS, FBXO27, PPIP5K1, PIF1, PNPLA5, CDH7, GTPBP3, RNF128, NECAB3, EPOP, LONP1, PCDH20, IFFO1, CHRNA5, PARPBP, KITLG, CA4, NUDT14, MIEF1, TXNDC16, ADGRL1, STT3A, ANKRD24, CHTF8, SPATS2, APOOL, TDRD12, ESCO1, DIRAS1, REXO5, ATP6AP1, MEIOC, EPN1, SYS1, WDR76, NAPB, MPP3, TUBB4A, TVP23A, ACOT9, CIC, CABP1, GGN, POLR3F, ZNF574, YWHAB, NSF, NOVA1, FOXRED2, CTXN1, AURKA, ANGPTL6, RTL9, LARGE1, PPP1R9B, AACS, TFE3, LCTL, KCNH3, NAALAD2, RANGAP1, SYP, STS, ZNF213, DTX1, XKR7, TTLL12, UBL3, TBC1D25, ZNF93, NAPA, CHORDC1, SLC2A11, VCPKMT, BIRC2, LRRC36, CASK, RGS9, OTUD7A, CKMT1A, EIF2S3, ANKRD27, TCEA2, PKNOX2, RDH13
Column: elife-70779-fig8-data2.xlsx-Raw_enrichment_results-Unnamed_975
Caption: of the adjusted p-value of each term. See also Figure 8—source data 1 and **Figure 8—source data 2**  Enrichment results of the genes in the consensus module (colored ‘turquoise’)

Genes (221): UNC13C, ZSCAN5B, AP1B1, PAK3, KATNAL1, PTGR3, TM9SF2, CHORDC1, PDGFD, MARS1, LASP1, KIF3B, NUDT4, MMP17, CLEC4G, RNF24, PVALB, CORO7, BBC3, VMA12, MPP2, FIGNL2, ZBTB25, TUBB4A, MPPED1, GNAL, RASD2, TRIM69, TUBG2, PIANP, NOVA1, PAFAH1B3, UNC119B, XYLT2, TOMM34, TMX3, MED31, DEDD2, IGF1, BCL2L10, KPNA2, C2CD4C, WDR45, FRMPD3, CITED1, TSC22D3, PRSS36, GSE1, SCG5, GNAS, VSTM5, PIM2, SUPT16H, SUMO3, PRR14L, LRFN1, UBL4A, NACC1, ESRRB, FAM219B, KCNH3, PCNT, C14orf132, DUT, FAIM2, MRPL10, SERINC3, ATP2A3, STT3A, AKAP8, CACNG4, SPRED1, CBX6, CARM1, COCH, HOMER2, THOP1, MOAP1, TMEM132C, LONP2, WNT3, LOC102724594, SPRED3, SLC66A2, TEF, ARMCX1, RAE1, MTFMT, SLC9A7, MOCS3, AP4S1, CES5A, PBX4, FASTKD5, GLB1L3, MGAT5B, BICD1, SYNDIG1, ZNF410, UTP4, FAAP24, GPR137C, ZGLP1, TNFRSF11A, FAM209B, CLCN5, KLHL33, ARVCF, KLHL1, CSTF1, JOSD1, SGSM1, CA11, USP11, RASGRF1, KCND1, CLEC16A, DDX54, SLC4A8, ZNF541, MARK4, WDR76, ZNF317, BTBD6, ADAM11, HSD11B2, SCARF2, FAM222B, MAP1S, RTBDN, TBC1D24, PIGT, ST8SIA3, MYO5B, LPIN2, ZNF689, RGS6, UBOX5, HDAC5, ADAMTS10, RTF1, TNPO2, APPBP2, ANKS1B, EXOSC6, ASPHD2, LANCL3, NEUROD2, PIGS, MAP1LC3A, QPCTL, RMC1, WIZ, SYT5, ZFYVE1, CHRNA3, SCARB1, TDRD12, SHROOM2, TMEM97, SEC23B, DDX55, KCNN1, MRM1, BOLA2, ZNF66, ACLY, JPH3, MPND, TMEM185A, SNAPC2, LRRC4C, FLRT2, ACRV1, ZNF263, NELL2, PARD6A, RPA1, CACNG5, CDKL1, ZC3H12B, ACSL4, CEMIP, WDR13, AP3B2, MLLT1, FASN, NETO1, PROSER3, RRP1B, RALBP1, CYGB, ADORA2A, MARK2, ELAVL1, CCDC188, ZNF682, PPP1R3F, PDZD9, CACNA1I, CKMT1B, AAGAB, SULT1A2, SMIM10L2B, ZKSCAN2, SNAP25, ALPK3, LAMP5, PIF1, TNFSF9, ADCY9, PRKCG, PDK3, NAP1L3, DTWD1, RAB2B, PRPF40B, SAMM50, AFF2, MACROD2, METTL22
Column: elife-70779-fig8-data2.xlsx-Raw_enrichment_results-Unnamed_976
Caption: of the adjusted p-value of each term. See also Figure 8—source data 1 and **Figure 8—source data 2**  Enrichment results of the genes in the consensus module (colored ‘turquoise’)

Genes (220): RYR1, ZFP64, AKAIN1, IDS, DESI1, C20orf203, RACGAP1, COPS2, TIGD7, PTGR3, RBFOX2, FAAP24, PDCD7, CAMSAP3, VSTM2B, IRF2BPL, PCSK2, DACH1, GFOD2, DCAF4, PSPN, RPP25, MPPE1, CFAP119, TINCR, ATP6V0C, UBE2G1, ACVR1B, OTUD5, ADNP2, FAIM2, ADARB1, FAM209B, ACSL4, APMAP, GPATCH1, CCR10, ADAMTS10, ACTR6, ULK1, NRIP1, LANCL3, KIF5A, PTMS, PI4KA, NEFH, MTFMT, RTL6, SYN1, CDK16, SORD, GNB5, SNAP25, MCHR1, LZTS3, HSPH1, PIP4K2C, GGT7, CLCN4, CACNG7, DNAJA3, TSC22D3, TSLIG3B, SLC38A1, PDXK, ERCC2, MAGIX, IL17RA, YIPF2, TLNRD1, FAM161B, TMED3, RTN4RL1, TFE3, ATP6V0D1, PRR36, ATL1, ACBD4, GNPNAT1, IER2, MXRA7, SHC2, DOK6, PNPO, AP1M1, FBXO31, ZCCHC2, CACNB1, AMFR, KLHDC4, GLT1D1, EPN3, DMWD, BTBD1, ZNF559-ZNF177, ACACA, NUDT10, AKAP5, VMA12, KPNA2, FIGNL2, FAM133A, MCOLN1, ANKRD29, PKIG, ZNF385C, MAST1, RAB22A, HS3ST4, MEIS3, C15orf61, DEPDC5, PCSK1N, VAPA, C17orf100, SAMM50, PIP4P1, AKAP6, SMIM10L2A, FOXK2, COCH, CBX7, NT5DC3, PRPF40B, GLB1L2, SULT1A1, FDX2, TMUB2, FMN1, LTK, GSK3A, NIP7, KCNG1, CORO7, KCNJ14, EEF2K, DNM1L, ALDOC, PRR19, CTXN1, RASGRF1, GRK3, PANX1, RITA1, TIMM50, ZSCAN5A, ZNF554, API5, FASTKD5, HOMER2, TRIM72, PABPC1L2A, DHDH, NTRK3, SPATA7, ARMCX3, SNN, CACNA1G, PCCA, BRI3BP, GSKIP, RCOR2, SULT1A4, SARM1, ZNF317, NAA20, AARS1, GALR1, MRPL42, TLK2, DKC1, MAST3, TRIM69, PJA1, KCTD17, STRN3, PGAP3, FLOT2, HYLS1, TOX4, SLC27A2, CACNG4, RIOX1, TRPC5, CCDC92, IL11, XK, WIZ, ZNF430, PMEPA1, VSTM5, LSM14B, RPRML, TANGO2, TEDC1, HPS4, MBD1, STRC, PIGT, SPPL3, IL13RA2, ZNF626, NPHS1, UNC79, G6PD, PGS1, MAMLD1, RTN4R, GRIA4, ARSG, KCNN1, LSM12, NEDD4L, RBM23, RORA, ACOT8, PRNP, USP7, NPTXR, CBLN1
Column: elife-70779-fig8-data2.xlsx-Raw_enrichment_results-Unnamed_977
Caption: of the adjusted p-value of each term. See also Figure 8—source data 1 and **Figure 8—source data 2**  Enrichment results of the genes in the consensus module (colored ‘turquoise’)

Genes (220): CKMT1A, PANX1, YARS2, SNAP29, ELAVL1, TMED6, PDPK1, PAK3, DYNLT3, CD226, HSD17B12, CACNA1G, BTBD1, ATXN7L3, SORD, ELK1, TAMALIN, BRCC3, MINAR1, SEZ6, CIC, TXNDC11, CAMSAP3, P3H3, TMEM132D, BTBD3, CCDC106, APP, NUDT11, B3GAT1, KCNK15, CFAP61, ARMCX2, FARSA, GALK2, SLC7A8, SRP54, MAP2K5, TTC8, TADA2A, EPB41L3, PPP1R3F, SCARF2, AFG2B, LPCAT4, KIRREL2, ANO4, CARMIL2, PLBD2, ATP6V0A1, BMP4, ARHGEF25, RFPL2, OTUB1, NALF2, GNAL, SLC16A2, MZT1, NALCN, CALR, BECN1, DCC, SSTR2, ZNF74, CA10, PIP4K2C, AP4S1, GABPB1, THAP11, ZSWIM3, PSMD3, PRMT5, ASB2, ZFYVE1, ZNF57, MAST3, ANKRD34C, RACGAP1, NTN4, ATP9A, CDIP1, SLC23A2, NUDT21, TMEM121B, CA12, JMJD6, POLRMT, FBXL19, GPR83, LHB, ACVR1B, EIF3C, DDX25, SLC8A2, PDE4A, MSL3, CBX6, PIM2, HEXIM2, TM6SF1, CACNG8, ZNF317, PNMA1, KCNG2, CD99L2, CACNA1A, COL6A1, MSANTD4, CDR2, B3GLCT, NIPA2, MESP1, PARVB, DIAPH2, HAPSTR1, HEATR3, SGSM2, ZNF41, MN1, COQ6, MYPOP, ACSL4, CRB3, FGF13, EPS15L1, TMPRSS6, NPIPB12, PRR15L, TGFBR3L, ZNF562, SPNS2, VRK1, CTU2, SUPT16H, CACNG1, CEP76, C19orf12, ASIC1, SAFB, TMEM185A, HACD3, THOC5, MYO5A, HSP90B1, SPTB, DOK5, MEGF8, STARD5, ST13, ZNF582, ZNF430, PUS1, ZNF714, SYTL5, KPNB1, CDH7, SREBF2, CYTH2, PDCD7, BFSP1, ASPHD2, RPAP1, RAE1, KLHL13, RNF152, JPH3, LZTS3, WDR45, ST3GAL2, DNMT3B, GALR1, TANC2, CIPC, NIN, MYBBP1A, PRR36, RASGRP1, ZNF426, FAM222B, STAC2, WFDC2, RAB22A, PDE4C, ZNF174, YBX2, STRN3, SCAMP5, PIGS, NUP50, WDR88, DNAJA3, RTN2, DNAAF9, WDR44, PYGB, GSS, VAPB, TBCD, TTC39C, SCARB1, G6PC3, SELENOV, C2CD4C, CAPN12, FAIM2, CACNG2, GATD3, TIMM29, AP1M1, AACS, TIMP2, MPP1, SS18L1, CAMKK2, ARSG, GRIPAP1, PYDC1, KDM8, SYNGR1, AMIGO2
Column: elife-70779-fig8-data2.xlsx-Raw_enrichment_results-Unnamed_978
Caption: of the adjusted p-value of each term. See also Figure 8—source data 1 and **Figure 8—source data 2**  Enrichment results of the genes in the consensus module (colored ‘turquoise’)

Genes (222): ZNF597, NFE2L1, SYN1, TOM1L1, BOLA2, TNK1, ZNF843, LIN7B, COG1, TMEM200C, TAMALIN, LMTK3, ZNF714, SLC66A2, FRMPD4, LIN52, PNMA3, APMAP, SHFL, GPR176, ALOX15, CDKN2D, MSL1, VAPB, VPS39, PARD6A, SSBP4, TMEM106C, ZNF521, PKP2, ELFN2, MN1, CDKN3, PVALB, SYN3, AURKA, KLHL22, NUP50, ZNF562, GSPT2, CYP46A1, FAM171A2, RNF34, ADAMTS10, MAZ, KLHDC4, TNFRSF13C, TUBGCP5, FLRT1, RLIM, GNB3, DOK6, OPA3, ARPP19, TMEM132C, PITPNB, TXNRD1, TBKBP1, DMXL2, ZNF410, FGF14, MMP24OS, KLF5, DNAAF9, NIPSNAP1, FBXL20, AKAP6, SEH1L, SMARCD1, KCND1, SLC7A8, MAGED1, ZFP64, PIWIL4, ZSCAN2, GPX2, LRFN3, GINS1, NECAB3, FMNL1, DCX, ZNF630, PTGES3L, BEX1, FBXO22, CDIN1, MGAT5B, OGFOD1, TUBA8, SCARB1, FRY, SLC30A4, TFE3, HRH3, MNT, TMLHE, KAT14, ABHD12B, LRP3, ESRP2, RIOX1, GTSE1, PRR36, SSTR2, ZG16B, GNAS, ZC3H7A, PPP1R3E, ALDOC, CBX8, RIMBP2, GIT1, COASY, BRI3BP, INSM2, MBD2, GRIN2A, TSPAN7, PCDH19, KPNA2, STX1B, CDIP1, MESP2, TMED3, PMEPA1, TLE6, CDH7, ATRN, HEMK2, ZDHHC22, HERC1, ZCCHC12, IL34, MAP2K1, ZFY, RIMS4, PIK3R2, DTWD1, SLC35E1, MGRN1, CDT1, TOX3, RAD23A, HS3ST2, AIRE, IQSEC3, HDAC5, OTUB2, CITED1, KBTBD3, P2RX6, SPRING1, RANGAP1, CBX7, SNAPC2, AP4S1, NAPA, MCF2, CCNE1, EPN1, PHLDB3, HNRNPL, PAFAH1B3, PGRMC1, FLOT2, GALNT9, PIN1, RAB2B, SMARCA4, UNC119, ASIC1, PI4KA, RTTN, ACOT8, HACD3, ZNF208, MEX3B, MAGIX, TUBB4A, EID2B, QTGAL, CYB561, CDON, HSD11B1L, GABRQ, CALM1, DUOX2, CALR, GPR83, GNPTAB, RACGAP1, KCNG2, ISM1, NOVA2, FTCD, CD82, CTXN1, EPS15L1, MGAT3, ARHGEF25, SHC2, ZNF667, SOCS7, ARNT2, RTL9, USP27X, MBOAT7, HPS4, TM6SF1, CTSA, TRIM69, CORO2B, ZSWIM4, CHMP1B, CDS2, AMDHD1, CA10, FGF22, GSG1L, CLEC4G, NR4A1, TERF2
Column: elife-70779-fig8-data2.xlsx-Raw_enrichment_results-Unnamed_979
Caption: of the adjusted p-value of each term. See also Figure 8—source data 1 and **Figure 8—source data 2**  Enrichment results of the genes in the consensus module (colored ‘turquoise’)

Genes (218): ZC3H7B, MISP, ZSWIM9, PNMA1, EFL1, ZSCAN5B, NEXMIF, ZNF106, WDR45, ZWILCH, AFG2B, NACC1, PAK3, CCT8, ZNF668, ALPK3, RAB12, MADCAM1, ATP6AP2, MCOLN1, POLE, KREMEN1, SLC7A6, MGRN1, FBXO27, NR4A1, MPPE1, CSNK1G1, TFE3, KIF21A, PHLPP2, NAGPA, MINK1, HLF, RPUSD4, PRR19, ERC1, AACS, MAGED4B, MAP3K14, CTXN1, BOLA2, KCTD17, SSTR2, TOM1L1, MN1, TAF4B, ZNF335, SESN3, RAB3A, COG1, UCHL3, FAM222B, MYZAP, ZNF575, SMARCD1, TMEM191B, FTSJ1, ADCYAP1, GPI, CBFA2T3, FLOT2, CSTF1, SULT1A4, PSMC4, GFOD2, MAP2K1, MEIS2, ALKBH6, CACNA1I, BRI3BP, QPCTL, EPOP, RALGAPA1, LDOC1, SLC22A17, IFT38, ZNF317, KRT86, GDPGP1, NF2, SYNDIG1L, ATF7IP2, SRP54, LENG9, TK1, STIP1, TGFBR3L, B4GALNT1, TOX4, FLYWCH1, ARMCX1, TRIM9, PNMA6A, MMP24, LONP1, RAB15, GCAT, TMX3, CERK, CBLN2, ZFP28, SLC27A2, EIF2AK4, MRPL10, PPP4R4, TRAPPC2, PABPC1L2B, RSL1D1, RUNDC1, RAB40A, GLT1D1, PIN1, CORO6, TBC1D25, YWHAB, POLR3F, CABLES2, SYP, PALM3, C19orf73, PPP1R3E, KDM2B, RNFT2, GNAO1, UBE2Z, TRPC5, RAB27B, EID3, ASIC1, SPRY3, TTC7B, ELK3, PEAK1, PRR36, VSTM2B, P2RX6, HROB, ACE, SPC24, USP5, TMEM63C, STEEP1, KL, PRRT2, PNMA3, RAP1GAP2, IL17RA, EML1, CASK, DBP, TRMT6, EXOSC6, TLE5, SYNGR1, MAGED1, AASDHPPT, RAD23A, PGAP3, GTSE1, WIPF2, FDX2, PIWIL4, NANP, ZNF208, SLC35E1, MED26, CEMIP, CARM1, SLC66A2, ZSWIM3, LARGE1, PPP5C, GLTPD2, USP31, SLC12A1, SENP3, LETMD1, ELL, CDT1, LSM14B, ELAVL1, TSPAN18, LYSMD2, SHFL, PARPBP, GNAS, MINAR1, ADISSP, TSHZ3, MACROD2, MAP1LC3A, RBFA, MMP17, MAGEL2, FAM161B, SORD, CBX4, CFAP410, SNAP29, RTTN, SLC5A2, SEZ6, RAB37, GCH1, TMEM191C, NUP93, SEPTIN3, ESCO1, COL2A1, CYP24A1, MEIOC, TEX30, ENTPD6, AKAP6, ZSCAN2, MLX, PGRMC1
Column: elife-70779-fig8-data2.xlsx-Raw_enrichment_results-Unnamed_980
Caption: of the adjusted p-value of each term. See also Figure 8—source data 1 and **Figure 8—source data 2**  Enrichment results of the genes in the consensus module (colored ‘turquoise’)

Genes (220): SMARCD1, PABPC1L2A, CPEB1, SHFL, PPFIA3, DHRS13, NXPH3, REM2, TMEM59L, WDR7, HTR2C, DUOX2, SLC35D4, FXR2, ABCD2, FAM209B, ZNF410, MGAT3, SLC41A2, NAPG, CRHR1, HUNK, INSM2, RBFA, ZNF592, TRPM2, TGFBR3L, SLC12A5, ZSCAN5A, ZWILCH, CBLN4, MCHR1, WDHD1, GUCY1A2, IGF1, EFNB2, RHOF, ICAM5, WNT5B, SS18L1, GABPB1, MED26, AARS1, GPR68, VAT1, ZNF470, B4GALNT1, TP53I11, TUNAR, KNSTRN, ZNF317, FADS6, XRCC1, AMFR, LCTL, PSPN, PITPNB, KRT222, ULK1, PGAM5, TLNRD1, LRRC57, ARNT2, PYGB, SP6, EVL, DUT, ARMCX2, PDCD2L, CLEC4G, KRT86, ZNF30, GGT7, TMEM191C, PRKACA, TXNDC16, AP5S1, ARL2BP, DESI1, IER2, PNMA8C, GNA11, CSRNP2, MINK1, COQ6, ZNF546, LEO1, PNMA6F, AKAIN1, SEPTIN6, PDE4C, RASL10A, ANKRD27, GPHN, P2RX5, POLR3F, KREMEN2, KCNK4, MMD, ZNF778, LRFN1, EDN3, TMUB2, PLCB1, ZNF821, CDK17, P2RX6, ELAVL3, TMEM38A, NF1, CDC25B, CBFA2T3, KRT81, TMPRSS6, KCNH6, CASK, SPAG4, CDIPT, LMO7, TMEM145, FLOT2, FOXRED2, ALDH1A2, CCDC120, SULF2, SLC22A17, KCNS1, TMEM132D, ENO2, NDN, AGAP2, HCN2, FAM156A, SEC23A, NBEA, GID8, ANKRD54, SRPRA, TPX2, DBF4B, TRPC5, GLYR1, COX11, TBC1D16, GLRA2, TMEM143, PDE4A, HRH3, COG1, AFG3L2, DMWD, TCEAL1, SRP54, SEC23B, HRK, KRABD4, EBP, PIF1, SPRED1, C19orf12, TAFA5, GP6, AACS, MAGED4B, TBC1D22A, SNAPC2, C17orf107, ZDHHC15, AP1G2, TCF20, CNTN5, WDR13, ZNF567, DOK6, PGS1, SESN3, TUBG1, SLX4, ZNF91, RAB37, CABP7, MAGEC3, PPP1R3F, PNMA6A, PLPPR3, ADNP2, FGD1, KCTD1, PSMD3, NETO1, RBBP9, CLEC16A, ELAVL1, NPIPB12, ZNF280B, NTRK3, UNC45A, CBLN2, YIPF2, ZNF562, GSPT1, GIT1, LTBP2, PIP4K2B, PRMT7, TMEM132C, NGB, EARS2, PFKM, THAP11, PYDC1, PEX26, LINGO1, MAGIX, RUSF1, ALG1, DGCR2, CA11, SLC30A4, GLCE
Column: elife-70779-fig8-data2.xlsx-Raw_enrichment_results-Unnamed_981
Caption: of the adjusted p-value of each term. See also Figure 8—source data 1 and **Figure 8—source data 2**  Enrichment results of the genes in the consensus module (colored ‘turquoise’)

Paper: PMC9005191 (part 90 of 167)
